Paper: PMC3756503
Gene lists read by software from the paper's tables and supplementary files (Rummagene). Names were converted to human gene symbols, whatever the organism studied; row order is not kept.

Column: v1.xml-Table_2-Gene_Symbol
Genes (119): APOBEC3G, IL18R1, APOL6, LILRA3, OLIG1, SIGLEC7, CDC42EP3, TAP1, LILRA5, ZNF266, CERT1, GNG7, FCER2, AMY1A, SPIB, ZNF763, MFHAS1, PNPLA7, ERAP2, HMGB2, GBP1, DYNLT1, EPB42, TAF15, RBM12, ALOX12, STX11, EPB41L3, CARD16, COL9A2, SLC26A8, VNN1, PGAM4, KRT72, OSM, GYG1, PTER, F5, LAMA5, LMNB1, USP10, VWF, CFAP44, GBP5, ANXA3, CBS, STEAP4, UBE2S, UBXN6, QPCT, DPYD, FCGR1A, CLC, HFE, MAPK14, PLSCR1, C3orf38, DBNDD1, VASH1, NAMPT, CD274, HBG2, PARP9, GCH1, APOBEC3F, RP2, KRT4, TAF13, LGALS2, PARP8, HDC, SLC2A14, B4GALT5, GBP6, PLAUR, STOM, SLC22A4, ADM, IL1RN, HYCC2, SMCO4, S100A12, ACSL1, HBG1, SH3BGRL2, CCR3, MCTP2, AHSP, BTN3A2, ANKRD22, ZNF395, SLC71A2, MYOF, CASP4, LRRK2, GNG10, SERPINA1, TRIM69, GASK1B, MAL, IFI16, FAS, MGMT, HLA-DOA, SLC2A3, PLBD1, KRT1, CEP15, CST7, SLC25A39, ABHD3, C9orf72, CXCR5, DMXL2, NLRC5, H2AC19, PTGDR2, HBD, PSTPIP2
